Gene lists read by software from the paper's tables and supplementary files (Rummagene). Names were converted to human gene symbols, whatever the organism studied; row order is not kept.

Genes (6): CRABP1, CNN1, KRT10, IGFBP5, KLK6, COL7A1
Column: cimb-46-00570.nxml-Table_4-ID

Paper: PMC11430798
